Source: Rummagene, which extracts columns of genes from supplementary tables. Genes are given as human symbols even where the study used another organism, and not in the table's order.

Genes (9): BICRAL, RALGPS1, HOMER1, ESR1, DENND1A, EVL, MAML2, CREBBP, SRGAP3
Column: fgene-11-00135.nxml--Parental_gene
Caption: total of 14 differentially upregulated circRNAs and three differentially downregulated circRNAs were identified ( **Table 1**)  The differentially regulated circRNAs in this study of gilts in three pubertal groupsESR1HOMER1—EVLSRGAP3DENND1ABICRALCREBBPRALGPS1MAML2

Paper: PMC7059797
